Paper: PMC5387711
Source: Rummagene, which extracts columns of genes from supplementary tables. Genes are given as human symbols even where the study used another organism, and not in the table's order.

Column: celldisc20173-s3.xlsx-40_overlapped_genes-Gene_Symbol
Caption: S3A and B. We picked several genes randomly from these 40 genes listed in **Supplementary data set 2**  Click here for additional data file
Genes (38): AHR ARHGAP18 BMP4 CCDC85A CCR1 CDK5R1 CDS1 CUEDC1 CXADR DACH1 DEUP1 DKK2 DOCK11 DOCK4 EGFR EVA1C FAS FOXC1 FST GLI3 HMGCS2 KDM7A LEF1 NKX3-2 PDE4D PLPPR4 PPFIBP1 PRDM6 RDH10 RORA SH3RF2 SLC1A3 SLC38A4 SLC7A8 SORBS1 TNFRSF11B WBP1L WNT11
